Paper: PMC10723310 (part 2 of 3)
Gene lists read by software from the paper's tables and supplementary files (Rummagene). Names were converted to human gene symbols, whatever the organism studied; row order is not kept.

Column: media-1.xlsx-Overlap-Overlap
Caption: from 20 distinct samples corresponding to the 2 hiPSC lines across 10 time points (**Table S1**)  Supplemental Table S1: cell_data file obtained after the initial sciRNA-Seq experiment. The genotype, time point, number of expressed genes and cluster of origin are indicated for each individual cell
Genes (1693): PAX3, C6orf132, ARL6IP1, PPARG, TCF7L1, AMPH, NRAS, SMTN, FBLN1, GALNT17, DBI, INKA2, LRP2, VWA1, RPL12, NECTIN1, DNAJC3, HPN, TTL, HHAT, PTPRA, ADA, LSR, SLTM, TPM2, PNISR, KLF12, TMEM120B, NSRP1, SH3BP5, PXDC1, PRPF8, SFT2D2, ITIH5, ERGIC1, IL17RD, TSPYL2, IGF2, PHF14, FUT8, ALAD, NUP50, ADAM23, ANXA6, LGALS3, PLSCR5, KATNAL2, AXIN2, SLC16A2, SLC4A8, SPRY1, SLC38A12, PLEKHA7, PANK1, CACHD1, RAPGEFL1, CHRM3, MYO1B, SLC6A16, GLS, EIF2B3, SPSB4, CD55, CCDC47, EPN2, AMOT, DDX17, VPS4B, TRABD2B, JAG1, EHBP1, ACTA2, BZW2, EIF2AK2, RFX3, BICRA, LEPROT, RASGRF2, RASA3, HAP1, LHFPL6, CASKIN2, ZNF395, MLXIP, UTP3, PRKAA2, CYP51A1, ZNF695, TNFRSF10D, ADAMTS18, HMGCS1, SLIT2, CLDN7, ZNF761, GPM6A, SSBP3, GMDS, TEK, RASSF2, YAP1, NUDT4, ZNF678, FBXO22, MTCL2, ARB2A, CC2D2A, UBXN4, MEGF6, SERTAD2, POM121C, ARID3A, LIN9, ST3GAL2, E2F3, BCL2L14, LMAN1, HIBCH, AGK, STXBP2, CRYBG1, MCCC2, EXPH5, TARBP1, SLC38A2, GNB3, TUBB2B, LEF1, ZKSCAN1, NIPAL1, ZBTB34, RORA, AFG2A, CLYBL, MACC1, ATMIN, FBXL7, TMTC3, ADAMTS7, DPY19L1, JPT2, CPNE3, CELSR1, SLC18B1, STAC, ABCC4, ANKS1A, LIN28B, TBKBP1, SYK, SIAH2, HS6ST2, GALNT13, MCFD2, KHDRBS3, RNF44, CCNJL, RNGTT, EMILIN2, PDGFRL, ST13, HDAC7, SYNE1, RAD50, CREB5, CEP83, CCNG1, FBXW11, E2F7, MATN2, DSC2, FDFT1, SMARCA2, CHD1L, CSTF3, NONO, ZNF44, DBF4B, CCDC183, RFTN1, ZNF519, TRDMT1, FGF2, NUP210, RHPN2, RTEL1, SYNE2, DAAM2, WDR35, MCTP2, DOK4, ATAD2B, SEPTIN8, CMC2, MAP3K1, REEP1, ZNF83, RASGEF1B, MSX2, EEF2, TOX, GXYLT2, FAM111A, SCHIP1, ROR1, RPL5, ACSS3, PABPC1, DCAKD, HOXB9, CNTNAP3, ZEB1, XXYLT1, UBE2R2, GNA12, RPL7, WDR62, SCAF4, TSPAN15, USP1, ITGA1, SPINT2, ACTB, MECP2, EPRS1, ANXA1, GSDME, LRFN2, CDC42EP3, MOCS1, LRP4, CYB561, ASGR1, KLF5, KIF18B, RAPGEF1, EFEMP1, ATL2, MAPK10, GTF2F1, CDV3, TMPPE, CAPN2, COLEC12, LSAMP, PATJ, DAG1, VWA8, SNX29, CALCOCO1, FIGNL2, TNRC6C, ATG2A, ABHD4, GCNT2, EPS15, FNBP1, ALDH7A1, PDLIM7, PLPP1, INHBA, ZSWIM6, ST14, UBE2J1, POLD1, ELFN1, UBAP2, IARS1, PPHLN1, CNOT12, FMR1, EEF1G, MAMDC2, ST3GAL3, BBS9, GTF2IRD1, GRN, PRKCH, SEMA6A, RDX, NCAPD3, PLXNB1, SLC2A3, NRK, CELF1, HDLBP, SERPINB9, ZNF331, FHL3, CUEDC1, GPC6, THADA, BGN, STAT5B, CDC50A, SLC16A10, ZNF670, ATP2B1, CCDC6, ADGRG1, KLHL13, C21orf58, GAB2, EFNA5, RRBP1, PEAR1, STAP2, PLCH1, SRGAP2, SLC25A12, NHSL1, PCCA, EIF4A2, COL25A1, ARHGEF40, AHNAK, GTF2F2, NSUN7, PLCXD3, MYADM, PLAGL1, COMMD1, TMED10, ZNF680, NCOA7, TUBB, GPR160, ARHGAP42, TYW1B, GPHN, GCLM, SUGP2, DGKH, ID1, RNF128, HMBOX1, LRP6, RPS8, ICE1, SPEG, SRP54, MPZL1, SH3KBP1, DNM3, RAI1, CYTH1, DSG2, GANAB, EYA4, LRP1B, CLIP1, CYB5R1, MCOLN3, RAB13, C2orf72, SLC16A1, ATP13A1, PPP1R2, CALU, JUP, MIPOL1, ASCC3, NOTCH2, ATXN10, PGRMC2, TMEM141, DVL2, ANAPC4, ELOVL6, TEAD2, LOC128125822, PTPRS, BHLHE40, GREB1, DNAH5, THSD4, EFNB1, CHPF, YTHDC1, NEURL1B, GOLGA4, R3HDM1, SLC25A21, SNX27, PTPRG, ZNF462, STARD4, PTDSS1, PABIR1, JMJD1C, ABI2, PRDX6, CD47, EDF1, GOLGA2, CRYBG2, TYW1, YEATS2, EHD3, SPRED2, TUBB4B, FST, CEMIP2, METTL8, SMYD3, TJP2, PDGFC, L1TD1, EDEM1, DDX10, FAM193A, FYCO1, SEMA5A, HINT3, EPB41L4A, ZC4H2, ST6GALNAC5, CPT1A, PFKL, PELI1, CDKAL1, LYPD6, ADAM12, CDH3, DENND5B, PCOLCE, EIF4B, IDI1, SINHCAF, SLC4A2, RPS23, TRPM3, SMG9, CHST15, PDIA3, PSAP, PARM1, MAN1A2, COPB1, TUSC3, PCDH7, PEG10, TMEM87B, DDX3Y, HERPUD1, SSX2IP, PPP1R21, WWC1, SLC27A6, MUC19, PHF3, TNRC6A, KRT7, SPRED1, GRHL2, PTCH1, APOE, SRGAP3, WARS1, ADAMTS6, IPO7, GRIK4, SLC6A15, TAX1BP1, CDCP1, EPB41L4B, ANKRD36C, ARMC8, GRB14, ZCCHC24, SLC15A1, COA1, GSE1, COBL, TBCD, UGP2, COL27A1, GAB1, DEGS1, TFAP2B, WWC3, OCLN, SMARCB1, TRIM9, EPHA3, RALYL, ZNF618, NETO2, PANK4, ENAH, RBFOX1, TTC17, PPP2R2B, FARSB, SON, SLIT1, ZNF521, IGF2BP2, ZNF195, TOP3B, SCAF8, ANKRD36, FOXK1, CDC42BPG, OLFML2B, NPNT, IGDCC4, ID2, TRAF4, STXBP4, GPSM1, ARHGEF10, QSER1, SPRY2, MEOX1, FAM50A, DENND4B, HNRNPA3, RPL19, HDHD3, N4BP2L2, DNAJC15, GTF2I, TEAD1, HAND1, TCF12, TPR, ATM, UBE2E3, PLCB4, MEF2A, NCOA3, GYS1, RASA1, PSTPIP2, FTH1, SH2D3A, NR2F2, ZFPM2, FOXP2, TBC1D22B, IP6K3, SOX5, PHF21B, NCS1, UBE2D2, TUG1, CDK8, PFKFB2, NFATC2, ANTXR1, PBDC1, LIMA1, DRAM1, ARHGEF5, EMSY, MYO5C, HHIP, MPHOSPH6, EEF1A1, TVP23C, TNPO2, PKNOX1, LIMK2, VPS35, PHACTR4, TPD52L1, OXR1, UBC, NARS2, DVL3, MDGA1, VOPP1, ANXA2, HYCC1, DEAF1, SMARCA5, RAB20, SH2D4A, MAVS, SMARCA4, ELOVL2, SGPP1, SDHAF3, P4HB, KCNIP1, TAOK3, SCMH1, GAS6, RPL14, ELF1, TBC1D31, DNAAF5, WDR75, CDK2, CCSAP, FLRT2, RGMA, TBX15, GABRG3, POM121, CYFIP2, SC5D, SDC2, HLA-E, BMP1, TMEM62, ZHX3, GNS, TBL1X, PI4K2B, DNAJC21, GALNT6, SVIL, MAP7, SCNN1A, DYNC1LI2, TTC23, NLGN4X, SLC2A14, UGT8, KTN1, KCNV1, ZNF114, ATP9B, STK17A, LRRC3B, EIF4G3, DZIP1, SPATS2, JARID2, STIM1, PDZD2, TNPO1, NOL10, REXO2, ARHGAP27, DGKD, ARLN, FAM216A, KIF4A, FARS2, UBQLN2, ZFHX2, GATA2, RPLP0, TMED7, EEFSEC, TSC2, QTMAN, ARHGEF17, COPG1, IL4I1, TENM4, SRGAP2C, DSTN, FLRT3, FAM168A, EMP2, ACTR3C, MAFF, CDRT4, ERCC8, MCM7, FAT3, ARHGAP8, SNRNP40, ZNF644, DPP10, ARHGEF7, ZC3HAV1, STC2, DDB1, NFE2L1, H3-3B, FXN, TINAGL1, CHMP1B, CLCN5, GLB1, EFCAB14, GCLC, LMF1, MRC2, ARHGAP6, FGFR2, DOP1B, NHSL3, ERBB4, MORC4, FRMD6, OS9, YWHAB, NXN, FOXO3, KRT8, ANAPC10, PPL, PDP2, HELZ, STRN, SPTAN1, COL26A1, HSP90AB1, FNBP1L, MBNL3, NALF1, ANXA3, WDR1, PTPRF, ME1, OBSL1, MSANTD2, TMBIM6, MAP3K4, RESF1, DDB2, IFNLR1, SYNJ1, RASAL2, VAT1, MLLT3, TRIM33, KIRREL1, EML4, RAD18, MYH9, TENM2, PRR15, PLEKHB2, FARP1, SKA2, MBD4, USP3, KIAA1958, STRA6, STK33, HIC2, ACP3, EPS8L2, HIGD1A, RAB3IP, ROCK2, COPB2, SHLD2, MBD5, ZMIZ2, PIP5K1B, SEPTIN11, HM13, AP5B1, HSPA5, WIZ, ESRP1, MCC, PLEKHG4B, ZNF346, BAMBI, RNF152, CHD9, SLC4A7, SYTL5, PERP, ASIC1, SHANK3, SECISBP2L, LRRC7, TMF1, TESK2, MED13L, SLC44A2, GRK5, ST6GAL1, DNAJC6, SOX7, MPP1, MAN1C1, RFX7, CCDC138, RPL4, MET, CHSY1, PSD3, DGKZ, CCNH, KIF18A, MAMDC4, GUCY1A1, RHOU, HID1, LRCH3, NF1, SRGAP2B, TPT1, TJP3, ID4, SCLT1, RBFOX2, GALNT3, TMEM132A, PLD3, STK10, RNF144A, VWCE, AKTIP, CENPP, UCK2, ECT2, GPC4, SERINC5, TWF1, SYDE2, USP9X, NBEA, GABRB3, BTBD3, RANBP17, ZFP42, CAMK1D, HDGF, RBM4, CAPN15, ADAMTS12, PRLR, LY6E, CDH2, POT1, MINDY2, RASGRP1, UBE2H, PKP2, CLU, ARHGAP19, MPP7, ECHDC2, RPL15, SLC39A7, FCHSD2, YIPF5, CSDE1, UBTD1, ADAM10, SLC7A2, ARPC5, UBAC2, SPINT1, SORT1, HOXB8, SERP1, CDH10, MTMR10, BASP1, EPCAM, ABTB3, KLHL9, ACOX1, CCDC150, ZMYM4, OAZ1, BOD1L1, ISM1, IRF6, NCKAP5, FGD3, TNS1, ADNP, EGLN1, RPL13A, FOXJ2, ADGRA3, C3orf70, PRDX1, SETBP1, DCAF6, CCN1, SRFBP1, KANSL1, PCYOX1, HSP90AA1, PKNOX2, WNT3, COL3A1, LMO4, RPS6, LRRC28, PKIB, STX7, BAZ2A, HELLS, SSR1, ANKRD36B, KRAS, HSP90B1, ST3GAL5, RANBP3, TRAP1, AGTPBP1, PIAS2, KRT18, TMTC2, ZNF609, SF3B2, LAMP2, ARCN1, KIF1A, UTP20, SDCBP, ABL1, KYAT1, RPS12, LARP1, IFNAR2, DCP2, SLC7A5, MACROD2, PEAK1, LARGE1, ASPH, MFAP5, ZNF250, FOXO4, CEACAM21, RAB11FIP1, ZBTB16, UNC13C, TNFAIP3, TCEAL9, CPD, HOMER3, MRPS6, EPSTI1, MLST8, SLC30A8, GOLGA3, SALL1, LAPTM4B, ALDH1L2, MORF4L2, CLOCK, ZNF385B, TEAD4, HNRNPH2, SPIDR, MAML2, USO1, ESRP2, FAM171A1, NUCB2, EDNRA, PLEKHG2, PCSK2, DNAH14, SACK1B, KPNA1, EIF4G2, SCML2, CEP170B, SUGCT, GNG10, CYYR1, DOCK9, GLDC, MDK, TMED9, CANX, HMGCR, ZNF710, NID1, CHN1, LRIG3, SPIRE1, DIRAS2, ACTG1, SYF2, SH2D3C, TOMM20, EIF1, ABCD3, NRP2, FBRSL1, PSMA1, PDE4DIP, EIF2AK1, KHNYN, HLTF, SDC4, KPNB1, SUCO, FAM13A, TRMT9B, LUZP1, PRSS12, OSBPL9, MAL2, APLP2, TLCD2, GSK3B, BCL7C, PACS1, DMKN, HNRNPUL2, HSD17B7, ATP8B1, MON1B, KLRG1, STT3B, SFMBT2, ZIC3, HTR1E, CMTR2, LDLR, HOXB4, MACROH2A1, EBF2, PAWR, SLC40A1, ARRDC3, PABPN1, GARNL3, VCP, PTBP2, VTCN1, PDGFRB, ELMOD1, CCDC102B, PIGN, P2RY2, SLC17A5, SLC27A2, ZFYVE9, GLI2, LYPD6B, MRS2, ARAP2, C1GALT1, RACK1, PIK3C2A, USP8, ST3GAL6, SH3BGRL2, ATP10D, ATP11C, PSME4, SDK2, CCDC88C, ATP5MC2, RBM26, MARVELD3, DLGAP1, CDON, MFGE8, SLC22A3, ZMAT3, TTC21B, ATP6AP2, KLHL8, TMEM259, RAP1GDS1, CEP170, IGF2BP1, RALY, CXADR, B3GALT1, MTPN, CD164, ADGRL2, SNX12, RSKR, LPCAT2, CALR, UBL3, MSI2, EPB41L2, PRRG4, HOOK1, ZNF875, LMBRD1, CAST, SHTN1, MEIS1, HOXB3, USP31, TMEM154, HPRT1, LARS2, PLCG1, KCNJ6, EXTL3, CCSER1, ADAMTS1, DNM1, PTMA, EIF3H, SQLE, TES, FBXO30, TCF3, SUFU, CUL4B, NEU1, FKBP5, DENND2A, FAM117B, TSPAN11, LAMB4, DGCR2, NAV1, CCDC88A, ZNF804A, LRMDA, ZNF532, ZNF638, MNAT1, EPPK1, USP25, DCK, MYH14, NSL1, SLC9A1, HADH, AGPAT4, HOOK2, TRIM58, YWHAZ, PRKAB2, PIK3C2G, VLDLR, FRMD3, ANKRD13B, AHDC1, KIAA0586, PBX3, PAG1, EIF4E, CACNA2D1, VIT, ERP29, ZNF512, NID2, LCP1, PTN, PIDD1, CDH11, RB1, PPP1R3B, TMED2, RPS6KA4, MICU3, LYRM4, OSBPL3, CASZ1, ZNF217, STARD9, PRRC2C, GDF11, MAPK8, PLEC, HSPA13, VCAN, GRID1, TGFBR3, SATB1, CXXC5, RUNX1T1, CD9, RAB4B, TRPM7, SERINC1, TRIO, SFXN5, TFAP2C, CHCHD6, TVP23C-CDRT4, PTPN3, MAGED2, MTA1, ZNRF1, GAPDH, ADAMTS19, ATXN7L3B, INTS6L, HSPD1, ZBED6, GATA3, TP53BP2, CDS1, LRRFIP2, UTP4, TSPYL1, NBPF26, REDIC1, SPPL2A, AP2M1, ENTPD1, DLG1, RGL1, CHCHD3, HTR1F, DNA2, PRKCA, KIF15, RALBP1, CNDP2, NDUFAF2, RGS7, STK39, EIF5A, MLEC, ANAPC1, ADAT2, CLIC4, SEMA6D, RIMKLB, KPNA2, N4BP2, SPC25, UBE3D, ARFGEF3, PKD2, BTBD1, GFPT1, DTNA, SPRYD4, MXRA5, MARVELD2, PER1, NUCB1, PPRC1, LAMB1, CYP27C1, USP13, ACTR3B, TMEM131L, TPM3, JAZF1, TDP1, OSBP, DYNLL2, TM9SF2, FBN2, H3-3A, ARSB, JDP2, ZNF708, LARGE2, NKAP, MARS1, UFL1, POTEE, PCDHGA2, ENO1, FAM222B, ZNF468, RPS4X, PGM3, IQGAP1, TGFBR2, RPL23, NDUFAF6, AR, TACC1, COL23A1, CDH1, COPG2, REV3L, PDIA6, ADGRA2, CPXM1, ADAM19, DIAPH1, AGL, NOL4L, GRIA1, DSP, CTSV, GFPT2, SYNGAP1, HIVEP3, KMT2E, ZNF721, NUCLEOLIN, ZNF254, AUP1, RAB11FIP4, SLK, TSPAN18, SLC41A3, TANGO6, FRAS1, ARF1, CNTNAP1, SLC38A1, PSMD2, CPNE2, FAP, SLC5A3, RBM39, STX3, CDK14, RYBP, ATF7IP2, ADAM9, CPQ, C6orf141, EIF4G1, C6orf62, GAN, CTSD, NOS1AP, ARL4C, CDK17, DYNC1H1, ACBD3, PARD6B, SPARC, SURF4, TNIK, FDPS, MGAT5, BIVM, IDH1, EXOC8, THRB, SHROOM3, SNCAIP, FOS, ARHGAP29, AXL, SUPT5H, GGA1, BMP2K, PDSS1, RTCB, SERBP1, B4GALT1, PHC2, SBSPON, UVRAG, KMT2A, JPT1, EOGT, ST6GALNAC3, ANAPC7, PARD6G, NKTR, STAT2, MRFAP1, ZC3H7B, KIAA1217, CTNND1, RNPEP, SLC25A32, MANBA, GABRP, NUP35, HEXIM1, NPEPPS, GCC1, SCD, KIF1B, MMP14, SKA3, NTNG1, CCDC186, GLUD2, SNAP25, EEF1E1, CRTC1, LPP, NCOR2, VAV2, GPC5, GUCY1A2, KCNB2, NHSL2, CTDSPL, RPL3, ACACA, GRIN2A, VRK1, DICER1, TCEAL4, SET, KLF6, SQSTM1, SYNE3, TAMM41, RAB30, CGN, DOCK10, AP4E1, CLN6, ELAVL2, AGPAT5, F2RL1, OCA2, CD24, WIPF1, ERRFI1, SLC12A2, SMARCC1, MEMO1, NUMA1, NEDD4, MAPK4, HMGA2, SH2B3, PHLDB1, LENG8, PTPRD, LRATD2, FRMD4A, TGOLN2, DOT1L, FAS, ZNF730, SDK1, FURIN, SAR1A, AP1M2, KANTR, RPS27A, ZC3H13, LOC122539214, PFKFB3, NABP1, CLDN4, RCN1, SSBP2, INSYN2A, INSC, MPHOSPH8, ELF2, FANCL, GOLGB1, RSU1, PREX2, KCNQ1, TMT1A, COPA, PON2, KDM2B, MRFAP1L1, COTL1, SLC6A6, COL18A1, IGSF3, TBX3, ZNF611, RPTOR, SYMPK, PLA2G12A, ST3GAL1, CTIF, MAPKAP1, ATXN1, TRIM4, PIK3R3, NUP98, CMSS1, PPP3CA, KAZN, CACNG4, PTTG1IP, FLII, CLTC, ADAM33, ETV3, OLFM2, SLC26A3, KIFC2, MICALL2, CAMK2D, PDHA1, TUBA1B, POGLUT2, EVL, PTPRE, WDR7, FANCA, ZNF423, LRRC8C, SLC7A8, GOLM1, PLEKHA6, ELAVL1, RPS3, IQSEC1, SOX13, EPAS1, SRSF5, IPO11, EEF1AKMT2, GREB1L, STS, CD99, SNX18, GRAMD2A, DHX30, SYNJ2BP, ZNF516, CCNF, LAMC2, TROAP, DIAPH2, TTC28, ME3, EHMT1, CTNNB1, C2orf42, ENPP1, MYO5B, UNC5C, AHI1, CERS6, L1CAM, CDH24, PDE3B, PCNX1, HDGFL3, KCNK1, ZBTB20, CPNE8, TRIB2, NUP93, EPHA1, LINGO1, PKP4, TPD52, LDLRAD3, STAT3, SPDYA, SUSD6, POGLUT3, BUB1, SNX9, ATRNL1, TENM3, RHOBTB3, RGS3, FAM3C, PARPBP, RCAN3, TTC27, LRRC20, CERS5, KCNIP4, MIB2, PDLIM5, ARHGAP5, MYL6, LAMA1, HNRNPA1, SF3B1, IGFBP3, IL6ST, MAP9, SPP1, PRSS23, MYO1C, LIN28A, LIMS1, RBM47, F11R, CRTAP, HACE1, ZRANB3, ALDOA, FTO, LAMP1, PKD1, STON2, SCAF11, SEMA3A, GLCE, TIAM1, NUFIP2, SALL3, ALG8, RAD54B, SUDS3, SLFN13, UFM1, BCAT1, ARF6, ITGB4, LRRC37A2, RRAGC, NELL1, KRT19, P2RY6, DDX6, LSM12, SORCS2, BIK, PTGFRN, BABAM2, PRSS8, TBL1XR1, ACTR2, ARHGAP23, TMOD3, ECE1, DCBLD2, RNFT2, EZR, FANCC, PELO, PIP5K1C, GOLGA8A, TTYH3, LUC7L, TMEM245, FAM20A, IGFBP7, FAM217B, ABHD17C, PITPNC1, SLC16A5, CECR2, PJA1, SORBS1, IRF3, KCNK6, MPHOSPH9, COL17A1, CTSL, EPHA2, MTOR, TOR1AIP2, PPP1R13L, TNS2, FECH, MAPRE1, KITLG, CDH4, RRS1, ZNF608, PARG, UNK, BEX3, MRPL42, DTNB, CDC42BPA, NOVA1, DPYSL5, GIPC2, ST7L, RANBP2, AAK1, LRIG1, PTCHD4, HSD17B4, CALM1, EIF3A, RREB1, PARD3, ARID1A, BRAF, THBS3, HFM1, GLI3, ZBTB46, RGS20, SLC3A2, HSPA8, E2F5, PNRC2, PAPOLA, DENND2B, FUT9, CLDN6, RIMOC1, HS3ST3B1, PCSK5, KLHL18, MIA3, PODXL, ZYX, S100A10, HOXB7, GALNT10, DPYD, CHML, NLGN2, CHRM2, ADD2, RELN, NR6A1, SACK1H, CENPI, PRIM2, KLC1, EPB41L3

Column: media-4.xlsx-Feuil1-ensembl_ID
Caption: differentially expressed genes respectively when compared to the healthy control line (p-adj < 0.01, **Table S4**)  Supplemental Table S4: Differentially expressed genes (p-adj < 0.01) detected at Day 10 after split-pool barcoding RNA-Seq
Genes (82): PRKG1, SAMD5, COL5A2, TANC1, BMP5, TUBA1B, NCKAP5, COL3A1, SH3BGRL3, CDH11, SLIT3, DACT1, COL12A1, EPS8, MYH9, EBF2, ARHGAP28, SOX5, PEG10, NRP1, AUTS2, COL8A1, ANGPT1, COL25A1, THSD7A, TNIK, SYPL1, NEFL, ARHGAP42, TNC, ITGA4, ITGAV, PCDH11X, NEFM, UNC5C, CACNA1C, MDK, IGDCC3, SEPTIN11, ITGA1, HTRA1, CTNNA2, SEMA3A, FAT4, ACTB, HMGA1, LRIG3, AFF3, SPTBN1, COL6A3, SESN3, ARL4C, AFF2, HFM1, PKIB, MBNL1, FN1, NKAIN3, PALLD, CLTC, TFPI, RPL23, NRIP1, CRABP2, LAMC1, PRTG, COL1A2, ZFPM2, ITGB1, PCDH9, ZBTB1, PAG1, COL4A1, EPHA3, DACH1, VCAN, COL4A2, CDON, GPC6, MOXD1, LRP1B, GREB1L

Column: media-4.xlsx-Feuil1-gene_short_name
Genes (85): COL25A1, ACTB, TNIK, SLIT3, COL4A2, MOXD1, PALLD, ITGA1, COL3A1, PAG1, SESN3, MYH9, MT-CYB, CDH11, LRIG3, COL5A2, PEG10, SH3BGRL3, NCKAP5, NEFM, ITGAV, ITGA4, CRABP2, SAMD5, PRTG, COL8A1, ARL4C, HTRA1, TNC, THSD7A, ZBTB1, TFPI, CLTC, AFF2, COL12A1, BMP5, NRIP1, ARHGAP42, TANC1, FN1, ITGB1, IGDCC3, PCDH9, SYPL1, CACNA1C, COL1A2, AFF3, LAMC1, CTNNA2, NKAIN3, ZFPM2, SEPTIN11, MBNL1, PCDH11X, DACT1, EPHA3, SOX5, MT-ND4, EPS8, GREB1L, DACH1, NRP1, UNC5C, RPL23, HFM1, MDK, TUBA1B, CDON, COL4A1, HMGA1, GPC6, COL6A3, NEFL, MT-CO3, PRKG1, FAT4, VCAN, AUTS2, SEMA3A, ANGPT1, LRP1B, PKIB, SPTBN1, ARHGAP28, EBF2

Column: media-3.xlsx-Feuil3-ensembl_ID
Caption: Monocle 3 identified 94 genes significantly dysregulated in DMD cells (adjusted p-value < 0.01) (**Table S3**)  Supplemental Table S3: Differentially expressed genes (p-adj < 0.01) detected at Day 10 after sciRNA-Seq
Genes (1082): PRRT4, NLRP10, OR5P2, ADCY5, GATA3, SUSD3, FAT2, FBXO27, CLDN6, INHA, SSUH2, LTBR, MVP, INHBA, NCCRP1, ART3, NRG3, TMC4, ACTC1, ACKR3, EGFLAM, MFAP5, SLC39A4, PLEKHA7, HSPA2, ENPP5, SYNPR, EN2, NSG1, HSPA6, TJP3, PPL, DHRS2, DENND1C, NLRP3, MT1H, OLR1, ELMO1, ARFGEF3, CYP26A1, CA12, SH3TC2, CGB5, SNED1, SLC12A8, MS4A15, CARMIL2, SPDYC, NEURL1, ACER2, PSG8, SBSN, SOX1, CA2, STX11, LRP2, EPB41L4B, GABBR2, ABTB2, SNAI3, PRIMA1, PRR9, FST, SPINT1, VWA1, PTK2B, ALOX5, TINAGL1, MARVELD3, POU3F1, ADIRF, ARHGAP27, MAFF, GDPD2, MFSD6L, LGALS16, PPARGC1A, EPHA10, GLCCI1, AK7, GFRA2, SEMA6A, OMG, ALLC, IRX1, SUSD4, EPSTI1, MPP7, MX1, ARC, FREM1, ERVV-1, OCA2, FAM184A, WNT3A, SLC40A1, GARIN4, ADCY10, JPH2, CACNA1B, COBL, C19orf33, GPRIN2, TULP1, C1QTNF9B, C1orf115, TMC5, FA2H, CEBPA, CBX7, PRR5, CAPN6, SLC7A4, ZNF257, AVPI1, SOX7, ADGRG5, YPEL4, TBX3, ALDH3B2, CST6, ERVW-1, SLC2A1, SACK1B, ENTREP1, OR2W3, KCNE3, CRYM, ENDOU, DCAF6, PLEK2, DNAJC5B, RPS6KA5, MYO5B, CCNO, NUDT8, TVP23A, ATP6V1C2, KLB, MAL, ZNF114, PPM1B, A2ML1, BSND, FOXO4, PLD6, PHLDA2, SLC16A13, A4GALT, MYO5C, PTGES, NSG2, TCP11L2, PSG11, PCDHGB3, CDS1, ARHGAP30, APOBR, KCNK12, CKMT1B, NR4A2, ACADL, DPEP2, TRABD2A, CSF2RA, BICDL1, FBXO32, VGLL2, MPP1, SLC44A3, TRIM17, STXBP2, MUC3A, ZNF676, CDKN1C, F10, EOMES, GPR68, LARGE2, LLGL2, KAT2B, KLRC2, COL19A1, CAPN8, APOA2, F11R, ERICH5, OAS1, ANXA3, C2orf15, CARD14, SLC52A3, CXCL16, TUBAL3, SYT7, POU5F1, ANKRD2, STARD10, RNF223, EPHA1, PRRG2, TTC22, OTULINL, CD274, TNS4, NCR1, RNF175, MT1G, ZBED2, ERVH48-1, SPAG1, SCRT2, ERVV-2, ADRA1B, TNFRSF1B, XCR1, CYP19A1, MAPK13, KLHL35, TMOD1, SLC9A2, ST6GALNAC1, ACTR3C, THRB, PRKCZ, KMO, FBXL8, GALNT3, RASD1, SLC6A4, LRRC63, UPP1, ENTPD1, TMEM61, TSPO, S100A6, KISS1, INSL4, C1orf105, PGF, KALRN, SOWAHA, SAT1, LMO3, PSG5, TCERG1L, OVOL1, PLA2G4A, HLA-B, PRR15, TMEM62, CGREF1, CASR, LRRC1, RAB11FIP4, TSPAN15, OCLN, CDC42BPG, DLX3, TNFAIP3, PRSS8, EPS8L2, TMEM45B, PSG1, CACNG4, PERP, ZNF366, ST3GAL1, S100P, SLC16A3, E2F8, NRROS, RBM47, ATP6V0D2, FGD3, KCNN4, TREH, CEACAM1, ZFAT, ICAM5, LCNL1, GUCY2D, DMKN, ZNF750, TLE2, HS3ST1, FRMPD1, DNAH3, CD164L2, GSKIP, INSR, TDRP, EAF2, MAOA, GARIN1B, LYNX1, LAMC2, GLB1, PROM2, GABRP, ARHGAP40, CAMSAP3, NPIPB2, ATP8B1, ANKRD18A, SIGIRR, JUP, DOCK9, HERC6, RNF128, GBGT1, FGF11, ZNF469, PDE2A, AQP3, C6orf132, LY6E, PILRA, H2BC26, PLEK, KIAA0319, ANKS1A, ARHGAP8, HSPA1B, PTN, RAB11FIP1, EEF1A2, CGB3, MARVELD2, KCNB2, EPN3, UCP1, SLC13A4, MUC15, SMAD7, ABCA4, ADGRG1, RNASEL, CR2, FHDC1, LYPD3, TSPAN1, LHX6, HES2, ENTPD3, SLC16A11, WWC1, KCNS1, CDH5, ALOX15B, FOLR1, FOXL2, FOXA1, CLIC3, FAR2, TMPRSS13, CKMT1A, OTX2, MUC4, SYT17, DRC10, FOXI1, NLRP12, EPS8L1, GPR78, ESRRG, CSMD1, LMX1A, VSIR, NFIB, TMEM144, SLC43A2, LRMDA, LTK, ABHD5, CCR7, MTUS2, PDLIM2, CYRIA, GJB3, TRADD, ZNF165, GASK1A, UNC13C, PRSS16, FOXL2NB, PPP1R13L, TMPRSS2, HOPX, TESK2, STEAP4, IFIT1, NUDT19, FAAH2, TFPI, KRT80, PRR5-ARHGAP8, PIK3AP1, IFI16, SLC7A10, FMNL1, OXTR, GRB7, VAMP8, TMEM52, ACE2, IQANK1, RHCG, PATJ, KCTD14, FURIN, FOXO6, NR4A1, DNAH8, SMARCA2, PLA2G2A, SLC15A3, PLAC9, TINCR, FRMD3, CXCL11, IFI35, CDH16, RBBP8NL, GRM3, RASGRF1, SLC38A4, NRXN2, TFCP2L1, TUBB4A, CDH1, PKD1L2, GCM1, FGR, MPZL1, PCDHA7, CFH, KRT14, SLC7A7, CNPY1, DYSF, CATSPERG, PLAAT5, CD55, COPZ2, RIPK3, ERBB3, PTCHD1, DACT2, LOC124903372, MPZ, PAQR5, GJB5, HPN, SLC49A4, DEGS2, KIAA0040, UPK1B, SPR, ATP1A4, CDCP1, MTUS1, CST1, SH2B2, BIN2, CFD, SERINC5, ITGB3, PHLDB3, DPP4, DNASE2, HSH2D, SLC27A2, RBM24, SDC1, TMEM40, LMTK3, ITLN2, CRYBG1, SLC35F3, HAP1, SLC17A5, DCDC2, POMC, WNT11, IL20RB, ACP3, PAX7, HAS1, NPB, SLC30A2, LYPD6B, LYPD5, IFIH1, KHK, KYNU, FAM151A, H3Y1, PRSS51, GALNT6, PAGE4, GOLGA6L9, MED12L, SLC27A6, ZBTB7C, TMEM37, GLUD2, PKP3, ZNRF2, ACOT4, P2RY6, CDH11, NUPR1, LAD1, LRRC15, LGI3, GOLT1A, EDNRB, PCDHGA5, MTMR7, CD300A, SNX31, EEIG1, KRT17, KLRG2, CLDN3, ATP6V0A4, MANSC1, OR2B6, SLN, LURAP1, MMP8, DEPP1, SHANK2, DLX6, HLA-G, RAB6C, APOL4, C8G, MGAT4A, PGCKA1, HID1, CTSV, RXRG, LDHD, CFAP300, GAB2, PLEKHA6, LOC124904411, PTPN5, C10orf95, ISG15, DLX4, ZNF98, SH3BP5, FOXI3, CCKBR, PLEKHG6, SMYD1, SLAIN1, SLC2A12, CTSL, ACOXL, APOA1, LPCAT2, OPN3, ABCA13, UNC13D, TRPM3, BHLHA15, ISM2, RASGEF1B, PDE11A, ERRFI1, ERVFRD-1, IGSF5, TIGD3, ATAD3C, LEMD1, GDPD5, LCP1, ABHD11, EPO, CRYBB3, ALOX15, RASD2, PHETA2, BTK, RHOD, FLVCR2, GDF15, PRKCB, EFCAB13, IFI6, ADAMTSL4, MDGA2, TICAM1, CCNI2, TMEM220, PKP2, ESRP1, VGLL1, CYP2J2, NUCB2, LGALS3, MELTF, GAST, PSG2, SERPINF2, CCSAP, SDK1, TFAP2C, CAGE1, CIMAP3, PTGDS, ACHE, SLC15A2, DPYD, LTF, CEBPB, TNNT1, TNNT2, RIPOR2, CSF2RB, CGA, ITIH5, ALOXE3, NCF1, CNTN2, CMTM8, MERTK, CGB7, TULP2, ANXA9, PCBP3, RASSF9, LRRC8E, ADAMTSL2, SORT1, HEATR4, PWWP2B, GADD45G, SLC38A9, SMIM43, PMEL, NTS, NXNL2, RAB11FIP5, M1AP, PRKCH, PPM1N, PIP5K1B, SLC22A11, IGFBP3, TPD52, SFN, OXGR1, DHRS9, CALHM2, UGT8, B3GNT9, NPNT, NCMAP, SCNN1A, IRF5, TRPV3, EZR, MYL7, CHST8, FOXA3, KLF8, GPR157, ESRP2, ACAN, ENPEP, RAB17, GRAMD2A, LOC400499, RPL3L, GPAT3, MSX2, SLC7A8, PCDH17, TBX20, GCNT1, CD9, ATP2A3, SLC52A1, WNT9A, CRYBG2, BCL11B, S100A16, LGALS12, PRSS12, MBP, PSG9, MCTP2, DHDH, SMPDL3B, ADAM18, UPK2, GJD2, CLDN4, H2BC18, SAMD5, EGLN3, CSF3R, ST3GAL6, ELOVL7, RASSF7, BLNK, SGPP1, HSPB8, ZNF492, SECISBP2L, C1orf94, GLA, RHOV, ZNF728, ZNF729, TSPAN2, KLF4, CA5B, BAIAP2L1, AIRE, BCAN, CTSH, KL, AADACL3, CPM, TMEM184A, VEGFB, H1-2, SEMA7A, PCDHA13, MET, GPR146, CCNE1, GRIN1, CASP4, IL17RE, OLIG3, TSKS, RAB20, MAFK, HTR4, INSYN2A, RASA1, SVOPL, SACK1A, C1orf21, SPP1, IL6, VSTM5, HPGD, TENT5A, TDRD7, LGALS9, GPRC5A, TMEM255B, GLS2, HTR1D, TMEM125, SH2D5, FXYD3, PIWIL4, BNIPL, TREML2, PTPN6, ECHDC2, SSH3, TCL1B, CYP2C18, LYN, ERVMER34-1, FYB1, TMEM52B, PRR15L, CAPN12, DRC11, TMEM54, RAP1GAP, STS, SPDYA, LURAP1L, BMP6, C2orf72, GJD3, VWA5A, AKAP14, GRAMD2B, TTC39A, EVPL, NOS2, SIAH1, CYSLTR2, GRID2IP, APOBEC3G, SLC9A7, MUCL1, GABRA2, MISP3, RASAL2, HSD17B1, SCG3, KCNK1, TNK1, DLGAP2, EPCAM, C3orf80, KCNK6, TBC1D2, RBP7, CCSER1, TMEM139, BIK, PCDHGA4, CERCAM, OAS2, TIPE3, PITX3, NMRK2, GSTA3, NTF4, PLCG2, MAP3K7CL, FYB2, MYORG, L1TD1, PCDHA2, SACK1H, HPCAL1, PPY, PPARG, CIMAP1B, SH2D4A, PLD5, APOBEC3H, EMP2, CSGALNACT1, DAO, ARRDC1, SVOP, SP6, SLC2A3, SLC30A3, SLC16A10, GPR87, ZNF208, SMAGP, TC2N, CHI3L2, HTRA4, SPINT2, GLDN, UBALD2, ANOS1, FGF5, MFSD6, KDF1, PLEKHF1, DUOX1, GPR37L1, NCOA3, GATA2, GPR158, MR1, CDC50B, SLC18A1, PGC, NTMT2, PDE6B, TFEB, METTL27, USH1C, DBNDD1, LYSMD2, KRT16, APBB1IP, CGN, SLC9A4, DDR1, MAP6, SELENOT, NOSTRIN, SPOCK2, RPS6KA1, C3orf70, MAPK4, ART4, MRGPRX1, FDX1, SYT16, PSG3, GPR143, PLAAT4, TBX2, ADAMTSL5, FZD5, C19orf67, THEM5, TCF15, BST2, H2BC12, BAIAP3, KHDRBS3, APOL1, RS1, TREM1, PLIN4, SCIN, ILDR1, LY6G6C, CEP170B, ITGA2, SGK1, PLAAT2, GATM, NKX2-5, ZFP57, LRFN1, TJP2, DENND2D, CLIC5, PCP4L1, CTXND1, SLC49A3, CD8B2, PSD4, PSG4, PLEKHN1, MYOD1, ESX1, NLRC4, NGFR, TRPV2, SGSM1, FIBCD1, GIPC2, SPMIP8, XAGE3, RAB25, CBLC, GRTP1, HNF4A, ATP10D, PCDHGA3, SRRM3, HOOK1, BHLHE40, CYP2C19, STON2, CATSPERB, DIO3, ACKR2, PLAAT3, HEXIM1, FOXD4, MACC1, C1orf116, TRIM55, WNK2, NLRP7, LRG1, TMEM140, TRIM34, IGFL3, PRKD1, TRIML1, MPZL3, EPHX3, CXCR6, SACK1G, CLDN9, GRHL1, MAFA, PRAC1, CDH10, SERPINB9, EXPH5, RARRES1, MXD1, KRT8, RHPN2, NDRG1, PILRB, BTBD16, HMX1, PARP9, GUCY2C, CLDN7, CDH7, DNAJC6, TRIML2, KLF5, CGB8, PSG7, PLB1, TMBIM1, SLC38A3, SPNS2, SLC19A3, CYP11A1, SIAH2, SEMA3G, AMZ1, SLC41A2, GNA14, RASGRF2, MATN2, PHYHIP, FRRS1, LY6D, KRT7, TOR4A, SLC28A3, RASGEF1A, FADS6, ENPP1, KLC3, SH2D7, BHLHE41, DAW1, PTPN3, HHIPL2, SUSD2, GBP1, TACSTD2, USP43, SPMIP5, NKX3-2, XKR9, AVPR1A, LHFPL4, HMOX1, PHOSPHO1, MAP7, C12orf75, ADGRE5, KRT23, DTX3L, AP1M2, RAB9A, RLBP1, C7orf57, VAV3, HPSE, TRABD2B, ITGB6, ALPG, VSNL1, FADS3, ANGPT4, LHX9, GCM2, OTUB2, LIAT1, LONRF2, NECTIN4, BEAN1, ADORA2B, EPAS1, MST1R, CKMT2, B4GALNT3, TCAF2, SACK1F, REEP1, SBSPON, PSG6, RAB19, SLC2A5, DUOXA1, SLC68A1, TMEM102, SACK1D, CRB3, SUN3, ADAM8, MBNL3, C1orf210, TSTD1
